Paper: PMC8353945
Source: Rummagene, which extracts columns of genes from supplementary tables. Genes are given as human symbols even where the study used another organism, and not in the table's order.

Column: CAS-112-3099.nxml--Gene_symbol
Caption: Twelve chemokines were differentially expressed between the matched liver cancer and normal tissues (Table **1**)  Tumor/normal tissue differentially expressed chemokines in TCGA‐LIHCCCL14CCL15CCL18CCL19CCL20CCL21CCL23CXCL2CXCL9CXCL10CXCL12CXCL14
Genes (12): CXCL14, CXCL2, CCL18, CCL20, CCL21, CXCL9, CCL23, CXCL12, CCL14, CXCL10, CCL19, CCL15
